Gene lists read by software from the paper's tables and supplementary files (Rummagene). Names were converted to human gene symbols, whatever the organism studied; row order is not kept.

Genes (18): SIRT2, SULT1A1, STAMBP, CCL2, IL12B, CSF1, IL6, IL10, IL18, CCL7, FGF23, CXCL11, CASP8, CCL4, MMP10, CCL3, CCL19, CXCL8
Column: 12014_2017_Article_9167.nxml--Unnamed_0
Caption: protein levels obtained by PEA immunoassay in the SLE patients and healthy controls. Of 9**2**  Serum levels of proteins differentiating between a healthy controls vs SLE, b SLE patients with organ damage (SDI ≥ 1) vs those without organ damage (SDI = 0), c patients with biopsy-proven active lupus nephritis (active LN) vs patients without lupus nephritis (no LN), d patients with biopsy-proven active lupus nephritis (active LN) vs patients with inactive biopsy-proven lupus nephritis (inactive LN)AnalyteHealthy controlsSIRT2IL18CASP8sCD40sSLAMF1sTNFRSF9ST1A1STAMBPCCL19IL10CCL4IL12BIL6CCL3CXCL11sPDL1sIL18R1sCX3CL1sDNERsIL15RACSF1sLIFRIL8CCL2FGF23LAP.TGFB1sTRAILMMP10CCL7

Paper: PMC5627398
